Paper: PMC11682281
Source: Rummagene, which extracts columns of genes from supplementary tables. Genes are given as human symbols even where the study used another organism, and not in the table's order.

Column: 41598_2024_Article_82906.nxml-Table_4-Land_space_classification
Genes (5): TLE5 STS REM1 KRAS LIAS
